Paper: PMC12445045
Gene lists read by software from the paper's tables and supplementary files (Rummagene). Names were converted to human gene symbols, whatever the organism studied; row order is not kept.

Column: fvets-12-1663508.nxml-Table_5-50_downregulated_genes
Genes (18): FOS DDIT3 NTF3 SOD2 SERPINA1 AGRN PLAT PRF1 CNR1 EGR1 PI3 SERPINA3 GLRX PLAU RARA TNF NFKBIA NFKB1

Column: fvets-12-1663508.nxml-Table_5-14_upregulated_genes
Genes (18): PECAM1 JUN HBEGF FCGR3A ATF3 CXCL1 NR4A1 CCL2 NOD2 ADRB1 ICAM1 BMP2 ADM FOXO1 MMP9 CXCL8 TNFSF10 ATP8B1

Column: fvets-12-1663508.nxml-Table_5-Unnamed_2
Genes (14): STAT3 C3 CD79A IL6 CSF2 LTF BHLHE40 MYC MAF CSF1 IRF1 SOX9 ABCC9 ADORA2A

Column: fvets-12-1663508.nxml-Table_5-Unnamed_3
Genes (14): CLDN2 DHFR PRKAA2 ANGPT1 ADAMTS13 ADORA1 CDKN1C CDKN3 UCN TTN CDC25C GABRA1 COL7A1 BIRC5
